Source: Rummagene, which extracts columns of genes from supplementary tables. Genes are given as human symbols even where the study used another organism, and not in the table's order.

Genes (26): APOA1, CCR5, CLU, COMT, CXCL8, DCN, ESR1, FCGR2B, FN1, FYN, HNF4A, HSPA8, INSR, JUN, LCK, NR3C1, PCLAF, PIK3CA, PLAT, PRKCB, PTPN1, SLC4A1, STAT1, STAT5B, TGFBR1, VHL
Column: pone.0089123.pdf-1-EGFR

Genes (47): AGT, AGTR1, APOL1, ATP6V0A4, ATP6V1B1, BICC1, BSND, CA2, CLDN16, CLDN19, CNNM2, COL4A2, COX10, DSTYK, EGF, EYA1, FGA, FOXC2, FREM1, FXYD2, GATA3, IFNG, LYZ, MUC1, NPHP3, PAX2, PKD1, PKD2, PKHD1, REN, RET, RRM2B, SALL1, SARS2, SCARB2, SIX5, SLC22A12, SLC2A9, SLC4A1, SLC4A4, SLC4A5, SLC5A2, UMOD, UPK3A, VHL, VIPAS39, VPS33B
Column: pone.0089123.s003.xlsx-Table_S1-OMIM
Caption: than 0.01. The list of all selected genes was provided on the supplementary materials (**Table S1**)  All selected genes from OMIM, GAD and GEO.(XLSX)  Click here for additional data file

Genes (382): ACKR1, ACP3, ACSL5, ACTN1, ADAP2, ADCY7, ADGRV1, ADH1B, AFF3, AKAP10, ALDH1A3, ALOX5, ANGPTL7, ANK2, ANKRD12, ANKRD37, APBB1IP, APOC1, APOL1, APOLD1, ARHGAP15, ARHGAP25, ARHGAP45, ARHGAP9, ARL4C, ATF3, BABAM2, BARD1, BCAT1, BCL11A, BCL11B, BHLHE40, BHLHE41, BICD1, BMP4, BPI, BTG2, BTN3A2, C1QA, C1QB, C1QC, C1R, C1S, C3, CALHM6, CAPN6, CASP1, CBR3, CCDC80, CCL18, CCL19, CCL21, CCL3, CCL5, CCN1, CCR2, CCR5, CD163, CD1C, CD1D, CD2, CD247, CD36, CD3D, CD3G, CD48, CD52, CD53, CD74, CD86, CD8B, CEBPD, CELF2, CERKL, CFD, CFHR1, CFHR4, CLEC10A, CLEC12A, CLEC2B, CLEC2D, CLEC4A, CLU, CNPY3, COL14A1, COL16A1, COL1A1, COL1A2, COL3A1, COL4A1, COL5A1, COL6A3, COP1, CORO1A, CP, CREM, CRTAM, CRYGS, CSRNP1, CST7, CSTA, CTHRC1, CTSS, CX3CR1, CXCL11, CXCL14, CXCL2, CXCL6, CXCL8, CXCL9, CYP11A1, CYRIA, DCN, DHRS9, DIO2, DISC1, DNAH14, DOCK2, DPT, DTL, DUSP1, DUSP6, DYNC2I1, EBF1, EGF, EGR1, EGR2, EGR3, EHF, EMILIN1, ERRFI1, EVI2A, EVI2B, FBLIM1, FBN1, FCER1G, FCGR3B, FCMR, FLT3LG, FN1, FOLR2, FOS, FOSB, FRYL, FXYD5, FYB1, FZD1, FZD5, GAB3, GAD1, GADD45B, GADD45G, GAREM2, GAS2L3, GAS7, GBP2, GBP4, GBP5, GDF15, GLIPR1, GM2A, GMFG, GNA11, GNLY, GPR171, GPR18, GPR65, GRM1, GUCY1A1, GZMA, GZMB, GZMK, HBEGF, HCK, HCLS1, HLA-B, HLA-C, HLA-DOB, HLA-DPA1, HLA-DPB1, HLA-DQA1, HLA-DQB1, HLA-DRA, HLA-DRB1, HLA-DRB4, HLA-DRB5, HSPD1, HTR1B, IER2, IFI16, IFI44L, IGF1, IGF2, IGFBP1, IGFBP6, IGL, IGSF6, IKZF1, IL12RB1, IL16, IL23A, IL27RA, IL32, IL7R, ISG20, ITFG2, ITGB2, ITGBL1, JAML, JMJD7, JUN, JUNB, KCNJ8, KIF20A, KLF4, KLF6, KLRB1, KLRC2, KLRD1, LAPTM5, LAT2, LCK, LCP2, LGALS1, LGALS9, LILRB1, LILRB2, LMOD1, LPAR5, LPCAT4, LSP1, LST1, LTF, LUM, LYAR, LYPD1, LYZ, MAFF, MCUB, MDK, MEOX1, MFAP2, MFAP4, MFAP5, MGST1, MMP14, MMP7, MNDA, MOXD1, MPEG1, MRC1, MS4A4A, MS4A6A, MS4A7, MSH5, MSR1, MYBL1, MYO1F, NAMPT, NCF1, NCF4, NEFM, NFIL3, NIBAN1, NKG7, NLRC5, NOD2, NOL12, NPDC1, NR4A1, NR4A2, NR4A3, NSG1, NTN3, NUB1, OLFM1, P2RY12, P2RY13, P4HA1, PARVG, PCOLCE, PCSK5, PCYT1B, PDGFRL, PDK4, PER1, PLEK, PLTP, PLXNA1, PPP1R15A, PRKCB, PRRX1, PSMB8, PTGDR, PTGFRN, PTPRC, PTPRCAP, PYCARD, PYHIN1, QPCT, RAC2, RAPGEF3, RARRES1, RASD1, RGS1, RGS18, RGS2, RGS3, RHOB, RNASE6, RNF144B, RSPO3, RUNX1T1, RUNX3, SCARA3, SCARA5, SCML4, SDCCAG8, SELE, SERPINA3, SERPINE1, SERPING1, SERPINH1, SFRP2, SFRP4, SGK1, SH2D1A, SH3BP4, SLA, SLAMF8, SLC15A3, SLC1A3, SLC2A3, SLC40A1, SLC60A1, SLC7A11, SLPI, SOCS3, SOX4, SPIDR, SRPX2, ST8SIA4, STAT1, STK10, SVEP1, SYNRG, TAC1, TBX18, TFPI2, THBS2, TIMP1, TIMP2, TIPARP, TLR7, TLR8, TMC8, TMEM59, TMEM71, TNC, TNFSF13B, TOP2A, TRD, TRIB1, UBD, VASH2, VAV1, VCAN, VIM, VMP1, VWF, WDR6, WDR86, WFDC2, XAF1, XCL2, YPEL3, ZAP70, ZEB1, ZFAND5, ZFP36, ZNF165, ZNF224
Column: pone.0089123.s003.xlsx-Table_S1-GEO
Caption: than 0.01. The list of all selected genes was provided on the supplementary materials (**Table S1**)  All selected genes from OMIM, GAD and GEO.(XLSX)  Click here for additional data file

Genes (422): ACAP1, ACSL5, ADA, ADAM12, ADAMDEC1, ADAMTS12, ADCY7, ADORA3, AIF1, AIM2, AKNA, ALOX5, ANKRD36B, ANKRD44, APBB1IP, APOBEC3G, APOC1, ARHGAP15, ARHGAP25, ARHGAP30, ARHGAP45, ARHGAP9, ARHGDIB, ARL4C, ASPM, B2M, BCL11A, BCL11B, BCL2A1, BEND4, BICD1, BIN2, BIRC3, BLK, BMAL2, BRCA2, BTK, BTLA, BTN3A2, BTN3A3, BUB1, C1QA, C1QB, C1R, C2CD4A, C3, C3AR1, CALHM6, CARMIL2, CASP1, CCDC88A, CCL18, CCL19, CCL21, CCL4, CCL5, CCR2, CCR5, CCR6, CCR7, CD160, CD163, CD180, CD1B, CD1C, CD1D, CD1E, CD2, CD247, CD27, CD28, CD300A, CD300LF, CD33, CD37, CD3D, CD3G, CD40LG, CD44, CD48, CD5, CD52, CD53, CD6, CD69, CD79A, CD84, CD86, CD8A, CD8B, CD96, CDCA7, CELF2, CEMIP, CEP55, CERKL, CFHR1, CFP, CFTR, CHPF2, CIITA, CKAP2, CLEC10A, CLEC12A, CLEC2B, CLEC2D, CLEC4A, CLEC7A, CLIC2, CMTM7, CNTRL, COP1, CORO1A, CP, CPA3, CPXM1, CRTAM, CSF2RA, CSF2RB, CST7, CSTA, CTLA4, CTSS, CTSW, CX3CR1, CXCL10, CXCL11, CXCL13, CXCL6, CXCL9, CXCR4, CXCR6, CYBB, CYRIA, CYSLTR1, CYTH4, CYTIP, DAPP1, DEF6, DEPDC1, DHRS9, DOCK10, DOCK2, DOCK8, DOK2, DPEP2, DTL, EGR2, EGR3, ELMO1, EOMES, EP400, EVI2A, EVI2B, EVL, FAM20B, FAM78A, FANCI, FAR2, FCER1A, FCGR2A, FCGR2B, FCMR, FCN1, FCRL1, FCRL2, FCRL3, FCRL5, FGD2, FKBP11, FOLR2, FPR3, FYB1, FYN, GABRR2, GALNT5, GBP1, GBP3, GBP5, GGTA1, GIMAP2, GIT2, GLIPR1, GMFG, GNLY, GPR171, GPR18, GPR183, GPR34, GPR65, GZMA, GZMB, GZMH, GZMK, H4C11, HCLS1, HCST, HLA-C, HLA-DMA, HLA-DMB, HLA-DOB, HLA-DPA1, HLA-DPB1, HLA-DQA1, HLA-DQB1, HLA-DRA, HLA-E, HOPX, HSPA6, HYCC1, ICOS, IFI16, IFNAR2, IFNG, IGFLR1, IGL, IGSF6, IKZF1, IL10RA, IL12RB1, IL16, IL18RAP, IL1B, IL21R, IL23A, IL7R, INO80D, INPP5D, IRF1, IRF8, ISG20, ITGA4, ITGAL, ITGB2, ITK, IVD, JAK3, JAML, JCHAIN, KIF20A, KLHDC4, KLHL6, KLRB1, KLRC2, KLRC3, KLRD1, KLRK1, LAMP3, LAPTM5, LAT2, LAX1, LCK, LCP1, LCP2, LEF1, LILRB1, LILRB2, LPAR5, LRRC8C, LSP1, LST1, LTB, LTF, LY86, LY9, LY96, LYL1, LYZ, MAP4K1, MCUB, MEGF11, MELK, MMP7, MMP9, MNDA, MPEG1, MRC1, MS4A1, MS4A4A, MS4A6A, MS4A7, MSR1, MYO1G, NABP1, NCF1, NCF2, NCF4, NCOR2, NELL2, NKG7, NLRC3, NLRC4, NLRC5, NLRP1, NLRP3, NMU, NNMT, NOD2, NTN3, NUP62, P2RX5, P2RY10, P2RY12, P2RY8, PAG1, PARP8, PARVG, PATL2, PCLAF, PHF19, PI15, PIK3CG, PIK3R5, PLA2G7, PLAC8, PLEK, PLEKHO1, POU2AF1, PRDM1, PRF1, PRKCB, PSMB9, PTAFR, PTGDR, PTPN22, PTPRC, PTPRCAP, PVRIG, PYCARD, PYHIN1, RAB27B, RAB33A, RAB37, RABGAP1L, RAC2, RAD51AP1, RAP2B, RARRES1, RASSF2, RASSF5, RGS1, RGS10, RGS18, RHOH, RNASE6, RNF125, RRM2, RUNX1, RUNX3, SAMD3, SAMHD1, SCML4, SELL, SELPLG, SERPINA3, SERPINB9, SH2D1A, SIGLEC10, SIRPG, SIT1, SLA, SLA2, SLAMF1, SLAMF7, SLAMF8, SLC16A6, SLC1A3, SLC2A3, SMAP2, SP140, ST8SIA4, STAMBPL1, STAT1, STAT4, STAT5B, STK17B, STK4, SYTL3, TAGAP, TARP, TBC1D10C, TBK1, TDO2, TESPA1, TGFBR1, TIGIT, TIMP1, TLR10, TLR2, TLR4, TLR7, TLR8, TMC8, TMEM154, TMEM156, TMEM71, TNFAIP3, TNFRSF11A, TNFRSF17, TNFSF13B, TOP2A, TRA, TRAF3IP3, TRAT1, TRD, TRPV2, TYROBP, UBASH3A, UBD, VASH2, VAV1, VCAM1, VCAN, VMP1, VSIG1, WAS, WIPF1, XCL1, XCL2, ZAP70, ZEB2, ZNF831
Column: pone.0089123.s003.xlsx-Table_S1-Unnamed_2
Caption: than 0.01. The list of all selected genes was provided on the supplementary materials (**Table S1**)  All selected genes from OMIM, GAD and GEO.(XLSX)  Click here for additional data file

Genes (244): ABCA1, ABCB1, ABCC8, ACE, ACSM3, ADIPOQ, ADRB1, ADRB2, ADRB3, AFG2B, AGER, AGT, AGTR1, AGTR2, AKAP10, ALDH2, ALMS1, ALOX5, ANXA5, AP2M1, APOA1, APOA5, APOC3, APOE, APOH, AQP2, ATR, ATXN2, BCAS3, BCHE, BDKRB1, BDKRB2, BLM, CAPN10, CCL11, CCL5, CCND1, CCNH, CCR2, CCR5, CD14, CD36, CERS2, CETP, CHEK2, CIITA, CLEC16A, CNDP1, COL1A2, COL3A1, COMT, COQ2, CPB2, CPS1, CRP, CTSG, CX3CR1, CXCL16, CYB5R3, CYBA, CYP11B2, CYP17A1, CYP2C8, CYP2C9, CYP2J2, CYP3A5, DAB2, DACH1, DBP, EDN1, EDNRA, EFNB2, EGFR, ELN, ENG, ENPP1, EPHX2, ERCC6, ERN1, ESR1, F12, F2, F3, F5, F7, FABP2, FBN1, FCGR3B, FGB, FOLH1, GATM, GCGR, GCK, GCKR, GCLC, GCLM, GJA4, GJB4, GLI1, GLO1, GNB3, GP1BA, GP6, GPX1, GSTM1, GSTP1, GSTT1, GYS1, HLA-A, HLA-B, HLA-C, HLA-DRB1, HMOX1, HNF1A, HNF4A, HSPA8, IAPP, ICAM1, IFNG, IGF2R, IL10, IL1A, IL1B, IL1RN, IL4, IL6, IMPDH2, INS, INSR, IRS1, ITGA2, ITGB2, JAG1, KCNJ11, KIAA0319L, KIRREL1, KL, LAMA3, LAMB2, LDLR, LEP, LGALS2, LIPC, LIPG, LMNA, LPL, LTA, MAP4K5, MGP, MIF, MMP1, MMP12, MMP2, MMP3, MMP9, MPO, MT-ND2, MTFP1, MTHFR, MYH9, NAT8, NOS3, NOTCH1, NPHP3, NPHS1, NPHS2, NPPA, NPY, NR3C1, OLR1, P2RY12, PAX4, PCK1, PCSK9, PDE4D, PDSS2, PDX1, PECAM1, PIK3R1, PIP5K1B, PKD2, PLA2G7, PLAT, PLCD1, PLCE1, PLD2, PON1, PON2, PPARD, PPARG, PPARGC1A, PPP1R15A, PPP1R3A, PRKAG2, PROZ, PTGDS, PTGIS, PTGS2, PTPN1, PTPN22, RETN, ROS1, RRM1, SELE, SELL, SELP, SERPINA3, SERPINE1, SHROOM3, SLC22A2, SLC26A8, SLC34A1, SLC6A13, SLC7A9, SPINK1, SREBF1, STX1A, TFDP2, TGFB1, TGFBR2, THBD, THBS2, THBS4, THPO, TLR4, TMEM60, TNF, TNFRSF11B, TNFRSF17, TNFSF4, TPP1, UBE2Q2, UCP1, UCP2, UCP3, UGT2B7, UMOD, UTS2, VANGL1, VDR, VEGFA, WDR37, WDR72, WT1
Column: pone.0089123.s003.xlsx-Table_S1-GAD
Caption: than 0.01. The list of all selected genes was provided on the supplementary materials (**Table S1**)  All selected genes from OMIM, GAD and GEO.(XLSX)  Click here for additional data file

Genes (25): ADORA2A, AVPR1A, CA12, CA4, CA9, CCL2, CCR1, CD40LG, HGF, HIF1A, HIF1AN, KIT, MAOB, MAPK1, MAPK14, NCOA1, NFKB1, NFKBIA, POLR2D, POLR2G, RELA, RXRA, TGM2, TYMP, VTN
Column: pone.0089123.s003.xlsx-Table_S1-Literature
Caption: than 0.01. The list of all selected genes was provided on the supplementary materials (**Table S1**)  All selected genes from OMIM, GAD and GEO.(XLSX)  Click here for additional data file

Paper: PMC3943740
